Source: Rummagene, which extracts columns of genes from supplementary tables. Genes are given as human symbols even where the study used another organism, and not in the table's order.

Genes (9): BTG3 CPA3 CDH3 ACTG2 CHI3L2 XBP1 ALCAM TCN1 AGTR1
Column: srep06566-s12.xls-Sheet1-Integrative_investigation_on_breast_cancer_in_ER_PR_and_HER2-defined_subgroups_using_mRNA_and_miRNA_expression_profiling_Xiaofeng_Dai_Ana_Chen_Zhonghu_Bai
Caption: Supplementary InformationDataset 12

Genes (8): FGFR4 FMOD ENPP5 CX3CL1 CTPS1 FBP1 ESR1 FABP7
Column: srep06566-s12.xls-Sheet1-Unnamed_1
Caption: Supplementary InformationDataset 12

Genes (8): H1-0 GRB7 GATA3 GPI HMGCS2 GSTP1 IGFBP2 HSD17B4
Column: srep06566-s12.xls-Sheet1-Unnamed_2
Caption: Supplementary InformationDataset 12

Genes (8): KRT17 LRRFIP1 LAMA5 LRBA MST1 KRT5 MMP15 MFGE8
Column: srep06566-s12.xls-Sheet1-Unnamed_3
Caption: Supplementary InformationDataset 12

Genes (8): MX1 PAPSS2 PTP4A2 PLSCR1 QDPR NAT1 PPP2CB NQO1
Column: srep06566-s12.xls-Sheet1-Unnamed_4
Caption: Supplementary InformationDataset 12

Genes (8): SLPI SCNN1A RGS5 SEMA3C RERG TCEAL1 SLC5A6 TAP1
Column: srep06566-s12.xls-Sheet1-Unnamed_5
Caption: Supplementary InformationDataset 12

Genes (8): GABRP TRIM29 CRABP1 WWP1 INPP4B RAB31 VAV3 MUC1
Column: srep06566-s12.xls-Sheet1-Unnamed_6
Caption: Supplementary InformationDataset 12

Genes (51): ZNF469 PAK5 IKZF4 MAT1A B9D2 HIC2 C7orf33 FOXK1 ARHGEF16 SDHAF2 PHETA2 EMD SLC16A1 CWF19L1 TENM4 ZNF561 DARS2 CD86 MAGOHB TMEM200B MCHR1 MOBP RPUSD1 PPIL2 TNFSF12 IGSF9B OAS3 RNF122 ZMYM1 SOWAHA PNRC1 EPHA4 ADCY2 EMP2 SLTM SIGLEC8 PLA2G2F RTL8A BLVRB PPIP5K1 WBP1L MPZL1 FAM124A ADAMTS9 CAMKK2 TRIM23 PEG10 SLC25A27 LCP1 TMX1 FHL1
Column: srep06566-s7.xls-Sheet1-Integrative_investigation_on_breast_cancer_in_ER_PR_and_HER2-defined_subgroups_using_mRNA_and_miRNA_expression_profiling_Xiaofeng_Dai_Ana_Chen_Zhonghu_Bai
Caption: Supplementary InformationDataset 6

Genes (51): MEGF9 MFAP3 MCTS1 TSPOAP1 BRINP3 APOL2 NAV3 SKIC3 SLC22A4 ZIM3 NHERF1 BRD8 PRKAR2B FBRS UBXN4 CAMSAP2 TAF7 PKD2L2 GNMT IL12RB2 MARF1 SPATA46 SLC9A8 CBX8 CEBPG MED14 SF3A1 CCN5 ISLR FAM53C NUDT16L1 NTPCR GMPR2 PANK3 ITGAE ZNF124 ADAMTS18 FSHB PLK2 KAT2A TFAP2E EDA2R RAC3 CD9 PRRG3 FST AXIN1 OSR2 CYTH4 REG1B CCR10
Column: srep06566-s7.xls-Sheet1-Unnamed_1
Caption: Supplementary InformationDataset 6

Genes (52): ALOX15 ABCC12 HIP1 DPF2 UFC1 NSUN4 COQ8A ABHD18 IL7R GINS2 PLA2G6 MORC1 FIGLA NUDT16 CFAP46 SELENOS CYP4B1 USH2A LYPLA2 FGL2 TYK2 CTTN SENP8 KLC4 LMF2 NR2E3 WDR83 KIF21B TNFSF18 LIM2 MAPKAPK5 RBM41 TMEM17 IL38 IPO9 HMGN3 ATE1 BAZ1B CRCP LMTK2 FECH PLAGL2 POFUT2 A2ML1 CORO7 ITGA2 PLPPR5 ACO2 EVL TWIST1 DCBLD1 HMOX1
Column: srep06566-s7.xls-Sheet1-Unnamed_2
Caption: Supplementary InformationDataset 6

Genes (53): FAM24A CYB5R1 DNAJC27 FBXO28 CAPN6 NPR3 FUT3 M6PR ADTRP RPAIN PSMA2 CACNA2D4 CD59 SDF2 LONRF2 RETREG3 BHLHE40 NOL6 RUNDC1 RPGRIP1L ATRNL1 TBX10 ZNF423 WHRN RTRAF DCN NPFFR2 SETD3 TIGD6 MGLL STK32C TMEM248 ZNF223 NPDC1 ROBO4 PDPK1 NYAP2 TMSB4Y SCRT1 C19orf47 PYCR1 ATP8A2 ETV4 SLC22A7 TAOK2 PAMR1 CCDC116 INSM2 KANK1 TMEM117 DENND4B ANGPTL4 PKP2
Column: srep06566-s7.xls-Sheet1-Unnamed_3
Caption: Supplementary InformationDataset 6

Genes (51): SWI5 TRAF4 AKNAD1 TMEM106A KCTD14 SOBP CCDC82 SNX1 POU2F3 ZNF14 DRC3 MAU2 CASP9 THAP6 COQ5 ACVRL1 BAG2 EFNB2 EPHA10 CDSN MAGEF1 ZGPAT SSTR1 UBE2D4 SOX3 KBTBD3 GIMAP8 BRAF KRT36 UQCC1 ARHGAP30 FOSL2 ADRA1A EFHC2 TSR3 LILRA5 MMP25 HAUS6 TIMM8A B3GAT1 RHOBTB2 TAFA2 ENO1 RBP1 NR1I2 LILRA2 SDR39U1 EFCC1 LTN1 CCL5 MAGED1
Column: srep06566-s7.xls-Sheet1-Unnamed_4
Caption: Supplementary InformationDataset 6

Genes (50): CDH26 MMP1 NMNAT2 MRPS12 TNFRSF19 CCN4 KCTD18 UNC5B CDK14 RIPK4 SLC25A44 KLHDC7A ANAPC5 STK32A SLC25A33 SLC23A3 TIGD3 DMBX1 GYG1 PREB CA5B MYLK PNPLA4 GOLIM4 SLC30A4 PASD1 UNC45B LHFPL3 TSPAN18 HOXA4 STOML3 GOLPH3 PISD FARP2 ABHD2 REXO1 EGLN1 ING3 RBM27 SPMIP5 SLC35D4 ATP6V1G1 RPS23 KNCN GPR161 SNED1 ANO6 LHCGR ZNRF1 PDPN
Column: srep06566-s7.xls-Sheet1-Unnamed_5
Caption: Supplementary InformationDataset 6

Genes (51): RAI2 PPBP TULP3 YJU2B TERF2IP TFEB ADAM2 S100A16 TNFRSF12A RNASE7 FAT2 GPC6 MROH9 CFAP157 VMA12 CTNNBL1 ZFP28 RIOK1 TRIM47 PRDM7 MARK4 APOL1 CLEC10A ELP4 KLHL9 SNAPC5 SLC24A1 RIMS3 YDJC IMPACT CASC3 STARD7 APBB1 SESN2 ALDH9A1 ELOVL7 CHURC1 ZNF18 AVPR2 ACTG1 L3MBTL2 PRDM1 NPRL2 AXL KRT32 WNT8A STX16 APOL3 CNTNAP1 PTK7 GAD2
Column: srep06566-s7.xls-Sheet1-Unnamed_6
Caption: Supplementary InformationDataset 6

Genes (819): PUF60 ZNF281 P4HTM GTF3C5 DNAJC12 WNK4 EIF4EBP1 FKBP1A ATP7B SLC2A6 RABEP1 EPHB1 EBPL BIVM VCAN LRRC17 SPDEF FAM3D RTN4 STARD10 FOLR1 CBR4 PTDSS1 YBX1 TCEAL3 PTH2R HYPK GLUD1 CENPM ARL9 CX3CL1 METRN TTYH1 XRCC2 ECE2 ABLIM3 FOXRED2 SLC22A5 EXO5 ADM ZBP1 LEP KRT6C HLA-E CCNB2 SNTB1 TRIP13 RASD2 NES PLEKHH3 SNAPC1 ERGIC2 STRIP2 SMAD5 HMGB1 SOX8 DCPH1 TRAF3IP3 PSMB2 TMPRSS2 MBTD1 TTC3 RPL39L CPA4 FMOD RAB18 SHROOM4 CCL13 CGN KHSRP CCDC170 EFHC1 NDRG1 HTATIP2 AGO2 CORO6 IGIP BAIAP2L2 EPHB6 PRR4 HERC5 THUMPD1 H2AJ PIM1 EPHB3 LCOR ZNF557 MYO5B RBM47 RNF103 YRDC CCBE1 OCIAD1 ODC1 UGCG CAMK2N1 SCCPDH NOTCH1 DESI1 MMP7 LAMP3 ZNF695 SLC39A6 SOD2 REEP6 NLRP8 PLEKHF1 ISG20 CD46 IFT74 STIL TMEM106B RAB26 SLITRK6 MS4A2 CEACAM1 SHISA2 ANKRD1 POSTN NAT1 TMEM158 DNER ART3 REEP1 CEL FAH COL5A2 PTN ATOSA NFKBIE WWP1 AKAP19 SH3BGRL3 CCDC9B RET CDCA7 ITGB7 GPD1L DTWD2 ZNF689 SLC2A10 COCH PHLDA1 HFE TRIM47 SPOCK2 CATSPER2 IDH2 CLSTN2 SEC24D KCNN4 BIRC5 CMKLR2 ST14 KLK5 EBP STEAP2 MBOAT2 OGN CTSC HDGFL3 KCTD6 NQO1 PDXP TAP2 TNFSF15 PRRT2 CELSR2 ZNF69 FERMT1 SC5D CMYA5 RSPH1 CRIP1 NUBPL RIPK2 ECI2 ALG3 GAMT DCDC1 PLPP6 RPS19BP1 TSPAN1 TMED7 GOLM1 CDCA5 ACOT4 GPR160 RPLP0 SIRPA MALL GPATCH2 ESPN CSTB KIF5C DYNLT3 LPIN1 GSTO2 SEL1L3 HAPLN3 RALGAPA1 HACD4 SSC5D UBE2L6 MAEL ANXA9 SOX9 C1R TMSB15A SPOPL SEMA3E PNMA3 NME5 FAP IBTK ASNS KLHDC9 KRT80 RARRES1 MELK TMC4 PHGDH TAP1 ELOVL5 RRAS SMPDL3B HLA-F DCTN4 CTSV KTN1 SPR UBE2Q2 PITHD1 COL4A5 LEMD1 NPM3 IDO1 GINS4 FAR1 FAM234B RHBDL2 QPCT MN1 PTGR2 MRTFB CENPA CD82 AURKA DUSP19 CASP6 GMPR PRSS23 TCEAL1 NMB VGLL1 HJURP ENPP1 A2ML1 SCO2 NMU MLPH TBC1D9 KIF20A LYPD6 TPRG1 PLSCR1 HERC6 H1-0 SSR4 PCDHB2 SIDT1 ALDH1A3 FDCSP TSPAN33 PEX6 SMCO4 CD19 AFF3 NECTIN4 SEMA3C FOXM1 EFHD1 PLCH1 S100A9 BCL2L12 DSC2 PFKP DHRS2 LAMA5 CDC45 BCAR3 GPI FZD9 TDRD1 CDCA8 SNORC NFIA TMEM263 ORAI1 ADIRF GDF15 ADAM15 FBXO38 DEGS2 CKS1B LUC7L3 NPNT SLC5A6 SAR1A CDH11 GFRA1 ELF5 MINDY2 TMSB15B SLAMF6 ERAP2 HSD17B7 SYT17 SLC43A2 GMDS THBS4 CFAP69 BLOC1S6 IL13RA1 SEPTIN7 NOL8 MX2 SMOC2 PSAT1 SACM1L KIF16B FOXC1 CAPN8 TSPO XBP1 INAVA RAB3IP PI3 TNFAIP6 IFI6 FAM110B GHR TMEM123 CXCL17 GATA3 FBP1 PODXL2 AGR2 EVL RGMA IGFBP2 NCAM2 GLI3 FUT6 MARCO SAPCD2 CHI3L2 LCN2 CRYAB VPREB3 DDX51 KIFC1 STK32B ALPL CTPS1 SYBU C5orf46 RGS5 GP2 LAPTM4B FUT2 MUC1 KCNS1 ELP2 SLC7A1 CSAD HYKK ARFGEF3 RUNDC1 GGPS1 ZNF652 SLURP1 ARFGEF1 FMO2 LTB CENPW IGF2BP3 SYTL4 ERBB3 FAM241A ANKRD44 HSPB1 ZNF577 HNRNPU RHOB LRBA TTLL4 ESR1 CSN3 TPSAB1 PGR ACBD7 PKIB AIF1L NCALD APCDD1 SACK1D HPX HLA-B NME3 TXNDC5 MCM4 FSIP1 SOSTDC1 SLC7A5 CREB3L4 MYO5C CD38 SEC14L2 NDRG2 GRP KRT16 FKBP1C MED30 TTK ALCAM BBS4 USP49 MAP4K1 SSU72 NKX3-1 PROM1 INPP4B EDNRA CRABP1 CMBL ARHGAP32 CD6 E2F2 IMPA2 CEBPB PLA2G10 CCDC24 LIX1L COA8 EIF2AK4 MACIR RMND1 CD163L1 EID2B PLIN5 OFD1 CAP2 NCCRP1 AQP5 WDR19 GATAD2A KRT17 CCNH CRABP2 KRT6A KLK6 CLTC PGAM1 LZTFL1 SLC4A11 ASF1B NRIP1 PIERCE1 C19orf33 ODAM C17orf58 PVALB SPARC SLC5A1 CA9 SHFL RNASEH2B DMC1 KRT5 AKR7A3 PIM2 UBE2C BBOX1 MIGA1 BHLHE40 BCL11A CXADR ITPR1 FANCE CD79B DHCR7 TNFRSF21 HEBP1 PKP1 GLIPR2 LY6D TP53INP1 LRRFIP1 SULF2 WFS1 FGFBP1 KLK4 PIMREG SPON1 CDC25B IGFBP4 CD164 TFF1 CYP21A2 PGBD5 SH3BGRL BNIP3L SPARCL1 FOXQ1 COL3A1 CERS6 HPN SMIM14 C18orf32 ANKRD30B TPSG1 EVA1B NDUFA11 CNKSR3 MINDY1 SETBP1 GAPDH AZIN1 PTTG1 FBXL2 BCL11B INPP5J CBS TUBA1C FIMP1 CST7 ANOS1 TMEM213 CAPZA1 MX1 KCND2 RASAL1 SLC44A4 NTN4 SRSF11 CHRD PNPLA4 DCPS TMEM17 SBSN BTG3 CENPV LRIG1 KIAA0408 PSMB9 SLC5A8 RPRML UCK2 GJA1 GZMB COL10A1 CD37 EN1 LGALS8 PRC1 COX20 DENND6A CLIC3 RPL14 PRRT3 CEP19 BBOF1 ASS1 CAPN9 PPP1R14C ANO1 SOX10 BCAS4 DNAAF11 C6orf15 RTP4 SPATA18 GAL RASEF KIF2C NR4A2 PLEKHB1 SCGB3A1 ST6GALNAC2 PLEKHA6 IGDCC3 MYO3B ADM2 SMYD3 PPP1R18 PLCG2 KIF1A CDKN2A MCM2 GCNT3 LARP4 ALPP SPIB COL1A2 ZNF549 RCOR3 SFRP2 GDPD1 RANGAP1 CCL8 SERPINA5 KLK7 KIF12 LRRC56 SRARP ARSG APOBEC3G ANXA8L1 ZNF394 RBM34 SYNC SRPRA BARX2 SCNN1A SLC41A3 LY6E CD320 LUM FUT3 CDH3 TRIM2 TAGLN2 SLC35E1 BUB1 CCP110 CREB1 TCEAL4 WARS1 ABCC8 HSD17B4 FKBP14 TEAD2 TMEM144 MIA GSDMC CALML5 GABRP SSPN CLK1 STX19 TFAP2A SFRP1 APOBEC3B CPE ECM2 CDCA3 ITM2C DLX5 RETREG1 SSTR2 PDXK ENO1 CILP PLOD1 CROT TRIM29 DEFB1 EMILIN2 TMEM25 PDE8B TGFB3 GLIPR1 FABP7 PLAAT1 RPS23 IFNAR2 PPP1R3C C9orf152 NOXA1 HLA-DOB BCL2 MCMDC2 BLZF1 REEP5 CBR3 STK39 MCM5 LMO4 CPA3 AURKB FCN3 PTP4A2 AGR3 CAPN13 BMP7 DYNLRB2 ENPP5 RGS11 CDK6 IER3IP1 GPT2 FAM171A1 HACD3 IQCK CXXC5 ABCC5 LMNB2 APP KIF13B MBD4 LOXL4 MYB TGFA CYBRD1 KRT86 GTSE1 FAM174B CA12 DNALI1 SOX11 SOWAHA M6PR ZNF750 ASB13 RRAGD PDZK1IP1 APCDD1L RERG NT5DC2 STC2 NUCB2 VAV3 UGDH FCRLA CD79A CTSO SLC40A1 ADA RNASE2 ALKAL2 TUBB PIGR CDT1 GASK1B ZNF462 CT83 TFF3 CYP51A1 IRX5 MCM10 TOGARAM1 METTL21A TSPAN13 APBA3 SREK1 LMOD3 PHAX NLK LYPD6B LGMN SLPI EDN1 ATL2 FOXA1 OMD MAGT1 CHAD RNF145 RASL11B RAB33B MST1 TMEM71 ROPN1 DNAI7 ZMAT3 KCTD3 GARIN5A HTRA1 SEPTIN11 CD7 RUNX3 CCNG2 P2RY8 SUSD3 MFGE8 CENPN POU2AF1 GALNT6 SELL PPP3R1 PPIAL4C EEF1A2 GLCE PPP2CB CHRNA5 SCUBE2 RDH10 CACNG1 RAB31 BLVRB FUT8 QDPR TOX2 TBC1D32 NOSTRIN CDC20 GSTP1 HSDL2 ARMCX2 AMER1 N4BP2 ZNF14 CYBA ZNF91 MSLN SLC4A8 PLGRKT TPX2
Column: srep06566-s8.xls-Sheet1-Unnamed_1
Caption: Supplementary InformationDataset 7

Genes (43): ATMIN TMEM237 ATP5MG ARHGAP6 BAG3 WDR45B AKR1D1 ANKRD13D BOC ADO BEST1 ANGPT2 APEX1 ARHGEF4 ACVR1B ADAR ARHGAP11A ATP10D BCAS2 ASB13 LTAP1 ARHGEF2 TICRR AP3S2 BACH1 BCL9L ANKRD1 ACSL5 SDHAF3 ANXA6 ANGPT1 NAAA B3GLCT BCL11A ANXA7 BAHCC1 APC ABCA9 ARC ADCY2 ZNF670 WAPL GON7
Column: srep06566-s6.xls-Sheet1-Integrative_investigation_on_breast_cancer_in_ER_PR_and_HER2-defined_subgroups_using_mRNA_and_miRNA_expression_profiling_Xiaofeng_Dai_Ana_Chen_Zhonghu_Bai
Caption: Supplementary InformationDataset 5

Genes (42): C2orf42 TANGO2 CACNB1 CDK2AP2 NADK2 CD40 BEND6 COL4A3 NELFB WSCD2 ZNF718 CBLB CLEC7A C6orf120 ARAP3 CASQ1 CES3 C1QBP FAXC NAIF1 MB21D2 S1PR3 CAMK1G APLF CNTNAP1 CADM3 CAMK4 CCDC170 COL5A1 PGCKA1 PRADC1 CA12 CHMP4B CD86 CACNA1E CCNK CMTM3 CCDC50 XPNPEP2 CRACDL CAP2 CACNA1D
Column: srep06566-s6.xls-Sheet1-Unnamed_1
Caption: Supplementary InformationDataset 5

Genes (42): EDA2R CPLX1 DNAH2 ENPP3 CPLX2 CSNK1G2 DSG3 EDNRA CTTNBP2 EDIL3 ELK3 CTSL DEPTOR ENTPD1 ELOVL6 EIF2S1 DUSP8 EDN1 CSPP1 ENTPD7 AGO3 EHD4 DPH5 DYRK1B ZNF136 TASL DPF1 COMMD10 EFCAB5 DEPDC1 EFS DAG1 DISP2 DNALI1 ZNF468 CYP4F2 EBF1 EIF3H DTL ZNF107 CSNK1G3 CXCL10
Column: srep06566-s6.xls-Sheet1-Unnamed_2
Caption: Supplementary InformationDataset 5

Genes (41): HEATR5B GRIA4 GABRA5 H1-0 ZNF420 ZNF385B GULP1 FOXO1 GTF3C2 FKBP1A FCHO2 GPR158 GUCY1A1 HCN1 FLYWCH2 GRAMD4 GCNT2 SACK1C ESRRA HOXA10 HPS5 GNPNAT1 HTRA4 FUCA2 FOXN2 GARIN1B FMNL1 EVI5 HMBOX1 HPS3 FAM111A FOXN3 GABRG1 HCN2 GM2A GADD45A TVP23A GPR180 GK5 NXPE4 HIBADH
Column: srep06566-s6.xls-Sheet1-Unnamed_3
Caption: Supplementary InformationDataset 5

Genes (41): ICA1 RIC1 KCNS3 KRT20 LITAF INTS2 KCNQ5 LMBRD2 LATS2 LONRF1 KLF3 KIF3B ZNF518A KCNRG WASHC4 LYPLA1 ITGAV MBD4 INPPL1 LYRM7 KRR1 MAP1LC3C KPNA5 MEGF6 MAPRE2 KCNK17 LMTK2 LRPPRC AVL9 MB KCND1 KCNAB3 MAN1A1 LRCH2 IL16 ATG14 ZNF654 MAP9 KCNB1 PLIN4 JAK2
Column: srep06566-s6.xls-Sheet1-Unnamed_4
Caption: Supplementary InformationDataset 5

Genes (42): NSL1 ODC1 MXRA5 PCDH18 MRPS12 MON1A MEI1 MRPL42 NINJ2 NOP10 NUDT19 NTNG1 NFS1 NR3C2 PCMTD2 MYL4 MRPL16 MYC NAP1L2 OIT3 ZRANB2 ORC5 MOB1B MUS81 NAMPT NET1 OAS2 PBX1 OTUD6B NBPF3 MTUS1 PDCL MTMR12 NCLN PCYT1B NEUROD4 IRAG1 NEFM ODF2 MTSS1 ZNF440 MSL2
Column: srep06566-s6.xls-Sheet1-Unnamed_5
Caption: Supplementary InformationDataset 5

Genes (41): PDZD2 RALBP1 PIGH RBAK PTPN1 PIGO JADE1 PRP4K PEX7 RAP1GDS1 PPP2R5C PTER PIGZ WNT10B PREPL PEX16 PSEN1 RAPGEF6 PSIP1 PLCE1 PDP1 PGM2 PIK3R2 PTPDC1 RAB39B PHF19 PIK3R5 RBFOX2 PHLDB2 PPIA PLCL2 PPM1A WNT2B PDHX PEG3 PPP3R2 PPP1R12C PRUNE2 PMPCB PPM1E PRLR
Column: srep06566-s6.xls-Sheet1-Unnamed_6
Caption: Supplementary InformationDataset 5

Genes (42): ROCK2 SEC22B SLC1A4 SLC6A4 SLFN13 SLC13A4 YIPF6 RBX1 RGL1 RNF43 NHERF2 SLC9A9 RHOBTB2 SMAD5 SLAMF9 SH2D3A SNX16 SLC24A2 SCN2B RNF138 SPHKAP SAMD5 ZBTB37 PPP6R3 SCN2A SLC17A2 SCGB1C1 RND2 SLC39A13 SLFN11 SLA SMARCE1 SNRK SLC4A8 SLC12A6 SIGLEC6 SPATA4 ROCK1 SMO SRSF3 SFRP4 SLC8A1
Column: srep06566-s6.xls-Sheet1-Unnamed_7
Caption: Supplementary InformationDataset 5

Genes (40): SUOX TAF4 SPRR3 STMN1 VCAN UNC13A USP13 UBOX5 TGM2 UIMC1 SSR2 CNEP1R1 TFCP2L1 SPIRE1 TCF19 SYNPO2 VPS37C TWSG1 ZNF182 TRPC6 TOPORS TAP2 TMED9 ZNF215 STAU2 TNFRSF11B UGT2B4 USP15 STAB2 VLDLR TP53I11 TBX19 TMED5 TTC14 STAT6 TMEM97 KMT5C VASH2 UBASH3A TMEM198
Column: srep06566-s6.xls-Sheet1-Unnamed_8
Caption: Supplementary InformationDataset 5

Genes (25): MNAT1 CDC45 CDCA7 CCNB2 TK1 CDCA3 CCNH CCNG2 ST14 KRT5 CDCA5 TOP2A CDK6 CDC25B FOXC1 MCM2 CDK12 HDGFL3 CDC20 CDCA8 CDKN2A VGLL1 CCND3 SLC4A11 SLPI
Column: srep06566-s14.xls-Sheet1-Integrative_investigation_on_breast_cancer_in_ER_PR_and_HER2-defined_subgroups_using_mRNA_and_miRNA_expression_profiling_Xiaofeng_Dai_Ana_Chen_Zhonghu_Bai
Caption: Supplementary InformationDataset 13

Genes (929): ABCC8 GASK1B CCNB2 CYBA STARD3 LMNB2 TMEM61 DCPS TTYH1 GRAMD2A BCL2 MYOM2 ELF5 NLK TBC1D32 TOGARAM1 SFRP2 GCHFR GPT2 CDC45 TMEM86A PPP1R18 TEAD2 DNAI7 GSDMC BLVRB PRSS23 AKR1A1 ADAMDEC1 CASP6 HPX EID2B GALNT6 SYT17 KLK5 GLIPR2 CENPV RHBDL2 FOXQ1 MAL2 KRT86 NES DCTN4 GLIPR1 COL8A1 TNFSF15 EMILIN2 GOLM1 ECI2 PLEKHF1 HSD17B4 ADM SLC16A6 MSLN TMEM101 TMEM25 KIF5C H2AJ PLAAT1 KIF13B SPIB RASD2 SSTR2 CCDC24 CT83 LRRC56 SMCO4 PLCH1 ENPP5 C19orf33 SCCPDH KCNS1 RTN1 GGT1 ELOVL5 FUT3 FAM234B S100A7A CYP21A2 ALDH4A1 BLOC1S6 SULF2 SPARCL1 TSPO KCTD6 TPRG1 ZNF518B COL1A1 AQP5 PVALB TAP2 PFKP MST1 CD164 CCDC170 LEP CEL HSPB1 CRABP2 CELSR2 FAP KIF20A SPOCK2 STX19 ERBB3 IRX5 CAPN8 IDH2 UCK2 P2RY8 PCDHB2 ALCAM FDCSP RTP4 SEC14L2 FBXO38 CKMT1A CHI3L2 ANO10 FAH CDCA5 TMC4 DHRS2 OMD DDC KIF16B RTN4 COL10A1 YBX1 PODN SERPINA5 MARCO CBS PRRT3 CORO6 XBP1 RHOB KLK4 SLC7A1 NT5DC2 RGS5 UGCG MBTD1 TMEM144 CNKSR3 ITGB7 CA4 CXCL17 FOXA1 LTB SLC2A1 CX3CL1 SAPCD2 DEGS2 MAP4K1 POSTN INAVA GGTLC3 EVL TSPAN33 ASF1B HAPLN3 RBM47 SLC2A6 GPD1L ARFGEF3 EEF1A2 WARS1 CFAP69 ANXA9 PGR TCEAL4 GPX2 REEP1 PIM1 QPCT TAP1 VGLL1 SPINK8 TMEM45B BMP7 FGA CPA4 TUBA3D PRR4 SLC4A8 ATOSA C17orf58 FABP7 CKS1B RAB33B RABEP1 LYPD6B SLITRK6 CKMT1B NME5 TMEM123 IGFBP4 ACOT4 SLC40A1 RDH10 SPDEF FMO2 HACD4 YRDC ANKRD35 PLEKHB1 HTATIP2 ALOX15B CPE KCTD3 GAL ACSBG1 PI15 COL5A2 FKBP3 HLA-E NUBPL CHAD CSAD STRIP2 GNLY REEP6 CDT1 TCEAL3 CHRNA5 PTN ZP2 TRIM29 LRBA KRT16 BBOX1 MFGE8 PITHD1 DTWD2 PIMREG GSDMB COL1A2 MCM10 BCAS4 CRIP1 ZNF695 TP53INP1 PI3 TK1 POU2AF1 STC2 FIMP1 LGALS8 MALL CDCA3 LRIG1 ANOS1 SACK1D RCOR3 TBC1D9 KCNF1 RPRML METTL21A CLDN11 ENPP1 AKR1B15 SLC31A1 NUCB2 FCRLA ECRG4 PKP1 MMP15 SYT13 RASAL1 C5orf46 KTN1 GSTP1 XRCC2 SLC7A5 MUCL1 TNFAIP6 TUBB FOXRED2 SRARP CTSD EDN1 FGB MS4A2 COL4A5 CERS6 TMEM145 ABCA12 SLC44A4 HEBP1 CLIC6 LEMD1 KCNMB1 KCND2 FGFBP1 GJA1 RPL39L CDCA7 RAB31 GABRP AZIN1 FUT6 CCNH PPP1R3C CDK12 ATL2 ART3 EXO5 CDCA8 LAMA5 NCALD PNPLA4 COCH NOSTRIN AGO2 DMC1 SYNC GLCE THBS4 PDE8B EFHC1 CLSTN2 GSTO2 H1-0 MAEL ESPN MRAP2 SC5D STARD10 SPR PLSCR1 PNLIPRP3 DHRS13 KIF1A FAM241A MUC1 CENPA ZNF577 PRC1 CUX2 RETREG1 PTH2R PLCG2 BTG3 SLC39A6 PTGR2 CYBRD1 CMYA5 LDAF1 CFAP47 ST6GALNAC2 SHROOM4 MCM2 FGG STEAP2 ADM2 BBOF1 TRIP13 KRT5 ZNF91 EPHB3 COA8 GJC2 EPHB1 FUT8 ATP7B PCDHB5 ZNF14 RAB3IP IQCK SERPINA11 STK39 CBR3 NPNT DYNLT3 PPP2CB PLGRKT AGR3 ESR1 BCL11A APCDD1L SMYD1 WWP1 MVD DCDC1 TXNDC5 STK32B FZD9 MX1 NCCRP1 EVA1B RET ASCL2 MAL FOXM1 CA9 TMEM71 SOX8 E2F2 IBTK CREB1 SNORC ITPR3 SPATA18 TRAF3IP3 CAPN13 ZNF394 FBXL20 ZNF557 GRP EIF2AK4 CSTB PDLIM1 IVD RIPK2 RGMA NOTCH1 CEP19 IMPA2 CXADR PLPP6 PCLAF FAM3D PKIB CTSV DDX51 GMPR SLC35E1 ARL9 CHRD CGN ZNF750 GMDS ARHGAP32 SLC5A8 TSPAN1 KYAT1 NTN4 RPS23 PSMB2 FGFR4 ZNF689 SNTB1 SMYD3 INPP5J THUMPD1 VSTM2L ESRRA TGFA HPN ASNS HYKK ZNF281 ERP29 LMO4 ACTG2 PTDSS1 TUBA1C CLEC3A SULT1C3 SOX11 TNFAIP1 PLA2G10 CAP2 BIRC5 CD37 KIF12 FSIP1 N4BP2 GHR KCNN4 CMKLR2 CDC42EP5 B3GALT4 RANGAP1 PDZK1IP1 RAPGEFL1 TCN1 ABCC11 NME3 IFI6 TPSAB1 SMOC2 KLHDC9 DNAJC12 HPGD CD19 CD163L1 CD320 MED30 METRN AFMID CACNA1H ANXA8L1 ENO1 HYPK ABCC12 ACSM1 ALPP CSN3 ALDH1A3 CALML5 SLCO1B3-SLCO1B7 MT1X LOC102724197 PLXNB3 TBX10 A2ML1 NLRP8 DEFB1 ASB13 NCAM2 S100G MX2 CXXC5 CDH3 ANKRD1 GATA3 ZNF462 OGN MYL7 SLC4A11 RSPH1 CCBE1 HLA-B ZNF549 C6orf15 LRRFIP1 GLI3 TGFB3 PODXL2 NAT1 CDH11 PUF60 SSPN CPA3 TFF3 SUSD3 C9orf152 FAM174B CST6 HERC5 SEPTIN11 DHCR7 UBE2C MRTFB BRINP3 LUC7L3 GDF15 HNRNPU CD79B FST KRT81 GLYATL2 GZMB GPR160 IDO1 INPP4B SEL1L3 PNMA3 TMSB15A CCL13 BLZF1 ZNF521 TSPAN8 COMT MYB STAC2 ISG20 KRT6A PGBD5 ACBD7 PRRT2 MCM5 FMOD PLEKHH3 ABCC5 KCTD14 PTP4A2 FOXC1 FASN PPP3R1 ECM2 SFRP1 RAB26 RNASE2 DLX5 MYO18A S100A7 BARX2 CRABP1 HPD SLC15A1 PNMT CD38 TPSG1 TSPYL5 KLK7 CACNG1 HSD17B7 SYNM VPREB3 CATSPER2 NOXA1 BNIP3L MPV17L ALPL TPX2 TMEM26 LOXL4 AGTR1 ELP2 OPRPN CTNNBIP1 SH3BGRL NRIP1 CTSO LY6D SLURP1 SERHL2 SHROOM1 MYO3B FAM222A COL3A1 LMOD3 COL17A1 CTPS1 SMOX BTBD16 HJURP SBSN SIRPA PSMD3 FERMT1 CD6 HLA-F FGF4 ST14 USP49 EAF2 PROM1 ADIRF ECE2 SOX9 IFNAR2 RPL7 CMBL DMKN UGDH LAPTM4B HFE CEACAM1 CFAP91 CEBPB NMU CENPW PIM2 PLAAT3 KRT17 RERG APLP2 ITPR1 CALML3 MMP7 NR4A2 ADH1C SRD5A1 CST7 AKR1B10 CD7 SPOPL NPM3 KLHL13 SNAPC1 SLC2A10 APP GNMT PHAX HERC6 CAMK2N1 IGDCC3 ACSM3 RRAGD TOX2 AMER1 KDF1 SEMA3E PHLDA1 APOBEC3B LCOR SYTL4 ACAD8 SYBU BUB1 LAMP3 CLDN8 RDH11 ATP13A5 STIL MVK MELK SOWAHA ADA MLPH TSPAN13 LDLRAP1 ETNK2 RBIS SLC38A6 PLOD1 NFIX PHGDH AKR7A3 PSMB9 CDC25B MED24 GSTM5 STC1 S100A8 KRT80 FAM171A1 CLTC CD82 SSC5D CCP110 RMND1 NDRG2 QPRT HDGFL3 LYPD6 GINS4 BCAR3 GPATCH2 CENPN TUBB2B FKBP14 OLFM4 TTK QDPR DNER CCNG2 HSD17B2 CREB3L4 KLK6 GDPD1 EN1 ANO1 SREK1 DYNLRB2 RUNX3 PLEKHA6 PTTG1 PRMT2IP ASS1 DUSP19 KISS1R SPON1 BHLHE40 IER3IP1 VAV3 TMSB15B CA12 SLC22A5 GP2 DNAAF2 SETBP1 NFIA SCUBE2 HMGCS2 WFS1 BAIAP2L2 SLC25A37 ANKRD44 SPRR3 AIF1L ODC1 REM1 SPARC GLB1L2 ALDH3B2 ANKRD30B GAMT MACIR RETSAT FGD3 TTLL4 SLPI TOP2A AACS CCDC74A ORMDL3 TCEAL1 WNK4 KYNU TFF1 ARSG CTSC TRIM2 CROT RUNDC1 CLPSL1 TMEM17 KRT7 SOSTDC1 PPP1R14C KRT14 TMPRSS2 ARMCX2 NKX3-1 CAPN9 EPHB6 SLC5A1 PIERCE1 CLIC3 ZNF69 BCL11B C18orf32 SOX10 LRRC17 SOD2 NQO1 C1orf116 SEMA3C AKAP19 KIF2C DSC2 TNFRSF21 MINDY1 MNAT1 SHISA2 ENPP3 SRSF11 IL17B GRB7 MCM4 CLK1 CDK6 VCAN LY6E IL13RA1 HLA-DOB PGAP3 MIGA1 ALKAL2 CCL8 MUC5AC EDNRA HTRA1 FANCE MN1 MIEN1 P4HTM ZNF652 IGF2BP3 NECTIN4 PSAT1 GPI MAGEA8 SLAMF6 CCND3 SMPDL3B RASEF MFSD2A MIA CENPM PAPSS2 PGC NMB SCNN1A MCMDC2 ITGB4 ST6GALNAC1 CRYAB GTSE1 TRPV6 PDXK REEP5 LPIN1 NDRG1 CLCA2 CDKN2A EFHD1 LBP FCN2 LUM SELL ANKRD33 CILP AGR2 SLC5A6 PERP MBD4 DNALI1 FOLR1 GFRA1 BBS4 APCDD1 SMIM14 ZBTB16 KRT6C PXMP4 ROPN1 RARRES1 AURKA FTCD DCPH1 SEPTIN7 S100A9 ASIP MYLK RGS11 CDC20 ITM2C LCN2 IGFBP2 FBP1 ACE2 TDRD1 TAGLN2 PIGR FAM110B AFF3 AURKB PCM1 CCDC9B MYO5C ABLIM3 KIFC1 GGTLC2
Column: srep06566-s4.xls-Sheet1-Integrative_investigation_on_breast_cancer_in_ER_PR_and_HER2-defined_subgroups_using_mRNA_and_miRNA_expression_profiling_Xiaofeng_Dai_Ana_Chen_Zhonghu_Bai
Caption: Supplementary InformationDataset 3

Paper: PMC4206873
